Gene lists read by software from the paper's tables and supplementary files (Rummagene). Names were converted to human gene symbols, whatever the organism studied; row order is not kept.

Genes (7): C2, C6, C3, C4A, C5, C7, C9
Column: 41597_2025_Article_4766.nxml-Table_4-City; 41597_2025_Article_4766.nxml-Table_5-City

Paper: PMC11920200
